Paper: PMC10926146 (part 5 of 8)
Gene lists read by software from the paper's tables and supplementary files (Rummagene). Names were converted to human gene symbols, whatever the organism studied; row order is not kept.

Column: mmc3.xlsx-Mesenchymal-Differentially_expressed_genes_in_mesenchymal_subtype_GBM
Genes (2110): A2M, A4GALT, AADAT, AASS, ABCA1, ABCA8, ABCC3, ABCC4, ABCC9, ABCD1, ABHD15, ABHD4, ABHD5, ABI3, ABI3BP, ACAA2, ACE, ACOX2, ACP5, ACTA2, ACTB, ACTG1, ACTG2, ACTL6A, ACTMAP, ACTN1, ACVRL1, ADA, ADAM12, ADAM9, ADAMTS14, ADAMTS4, ADAMTS7, ADAMTS9, ADAMTSL4, ADAP2, ADCY7, ADH5, ADISSP, ADM, ADORA3, ADPRH, ADSS1, AEBP1, AEN, AFAP1L1, AGA, AGPAT2, AGPAT5, AGRN, AGTRAP, AHCY, AHR, AIF1, AIMP2, AKAP13, AKNA, ALCAM, ALDH1B1, ALDH3B1, ALDH4A1, ALDH9A1, ALG3, ALK, ALOX5AP, ALPK1, ALPK3, AMIGO2, AMOT, ANG, ANGPT1, ANGPT2, ANGPTL4, ANKRD45, ANLN, ANO6, ANPEP, ANTXR1, ANTXR2, ANXA1, ANXA2, ANXA4, ANXA5, AP1S1, AP3B1, APBB1IP, APCDD1, APEX2, APH1A, APLF, APLN, APLNR, APOBEC3C, APOC1, APOE, APOL1, APOL3, APOL6, AQP1, AQP4, ARAP2, ARC, ARF4, ARHGAP10, ARHGAP11A, ARHGAP18, ARHGAP25, ARHGAP30, ARHGAP31, ARHGAP42, ARHGAP6, ARHGDIB, ARHGEF6, ARID5A, ARID5B, ARL4A, ARPC1B, ARPC4, ARPC5, ARRDC4, ARSD, ASAP3, ATAD2, ATF3, ATF5, ATOH8, ATP10D, ATP13A4, ATP6V0E1, ATP7A, ATP8B1, ATP8B3, AURKA, AXL, AZGP1, B2M, B3GALNT2, B3GNT2, B3GNT5, B3GNT7, B3GNT9, B9D2, BAALC, BACE2, BACH1, BAIAP3, BAMBI, BARD1, BATF2, BATF3, BAZ1A, BBOX1, BBS12, BCAM, BCAN, BCAP31, BCAT1, BCHE, BCKDHA, BCL11B, BCL2L11, BCL2L12, BCL3, BCL6B, BDH2, BEND5, BGN, BHLHE40, BICC1, BIN2, BIRC3, BLOC1S1, BLVRB, BMF, BMP2, BMP7, BMP8A, BNC2, BRCA1, BRCA2, BRI3, BRIP1, BST1, BST2, BTG3, BTK, BTN3A2, BUB1B, BYSL, BZW2, C19orf38, C1GALT1C1, C1QA, C1QB, C1QC, C1QL1, C1QTNF1, C1QTNF6, C1R, C1RL, C1S, C1orf198, C1orf54, C2, C22orf23, C2CD2, C3, C3AR1, C3orf38, C4A, C5AR1, C6orf120, C7, C7orf25, CA12, CA2, CA3, CACHD1, CACNA2D4, CALCRL, CALD1, CALHM2, CALHM5, CALR, CALU, CANT1, CANX, CAP1, CAPG, CAPZA2, CARD11, CARD16, CARD6, CARHSP1, CASP1, CASP4, CASP7, CASP8, CASS4, CAST, CASZ1, CAT, CAV1, CAV2, CAVIN1, CBFB, CBR1, CBX2, CCDC102A, CCDC102B, CCDC14, CCDC15, CCDC152, CCDC160, CCDC3, CCDC34, CCDC71, CCDC74A, CCDC74B, CCDC8, CCDC80, CCDC86, CCL2, CCN1, CCN2, CCNB1, CCNB2, CCND1, CCND2, CCNYL1, CCRL2, CD109, CD14, CD151, CD163, CD164, CD24, CD248, CD276, CD300A, CD300LF, CD302, CD34, CD36, CD37, CD4, CD44, CD53, CD58, CD63, CD68, CD72, CD74, CD81, CD82, CD9, CD93, CD99, CDC14A, CDC14B, CDC20, CDC25A, CDC25C, CDC42EP1, CDC42EP3, CDC6, CDCA5, CDCA7, CDCA7L, CDCA8, CDH11, CDH13, CDH2, CDH5, CDH6, CDK1, CDK2, CDK2AP1, CDK4, CDK6, CDKN1A, CDKN1C, CDKN2B, CDKN2C, CDKN3, CDT1, CDYL, CEBPA, CEBPB, CEBPD, CELSR1, CENPF, CENPH, CENPI, CENPK, CENPL, CENPM, CENPN, CENPQ, CENPW, CETN2, CFAP119, CFB, CFD, CFH, CFI, CGNL1, CH25H, CHCHD3, CHCHD5, CHEK1, CHEK2, CHI3L1, CHL1, CHPF, CHPF2, CHRAC1, CHST14, CHST15, CHST2, CHST3, CHST7, CHST9, CHSY1, CIAO2A, CIB1, CIITA, CISH, CITED1, CKAP4, CKLF, CKS1B, CKS2, CLCF1, CLDN1, CLEC14A, CLEC1A, CLEC2B, CLEC2D, CLEC7A, CLIC1, CLIC4, CLN5, CLU, CMBL, CMPK2, CMTM1, CMTM3, CMTM6, CNDP2, CNIH3, CNKSR3, CNN1, CNN2, CNN3, CNPY3, COL11A1, COL12A1, COL14A1, COL15A1, COL1A1, COL1A2, COL3A1, COL4A1, COL4A2, COL4A5, COL5A1, COL5A2, COL5A3, COL6A2, COL6A3, COL8A1, COPZ2, COQ2, COTL1, CP, CPD, CPM, CPNE2, CPPED1, CPS1, CPT1A, CPT2, CPVL, CRB2, CREB3L1, CREB3L2, CRIP1, CRIP2, CRISPLD1, CRISPLD2, CROT, CRTAP, CRYBG3, CRYZ, CSF1, CSF1R, CSF2RB, CSF3R, CSGALNACT1, CSPG4, CSRP2, CTDSP1, CTF1, CTHRC1, CTNNA1, CTNNAL1, CTNS, CTSB, CTSC, CTSD, CTSH, CTSO, CTSS, CTXN1, CX3CL1, CX3CR1, CXCL12, CXCL14, CXCL16, CXCR4, CYB561D2, CYBA, CYBB, CYBRD1, CYFIP1, CYP1B1, CYP27A1, CYREN, CYTH4, CYTIP, CYYR1, DAB2, DAD1, DAG1, DAP, DAPK1, DARS2, DBI, DBX2, DCAF13, DCDC2, DCHS1, DCHS2, DCN, DCTD, DCX, DDAH2, DDIT4L, DDN, DDO, DDOST, DDR1, DDTL, DDX60, DDX60L, DECR1, DEF6, DEGS1, DENND1C, DENND2A, DENND2D, DENND3, DEPDC1B, DEPDC7, DERA, DGAT2, DHRS3, DHRSX, DIAPH2, DIAPH3, DIO2, DIPK1C, DIPK2B, DIRAS3, DISC1, DLC1, DLEC1, DLL3, DNAAF19, DNAH7, DNAH9, DNAJC1, DNALI1, DNASE2, DOCK10, DOCK11, DOCK2, DOCK6, DOCK8, DOK1, DOK5, DOLK, DPCD, DPEP2, DPY19L1, DPYD, DPYSL3, DRAM1, DRC9, DRP2, DSC2, DSE, DTX3L, DUSP18, DUSP6, DYNC2I2, DYNLT1, DYNLT5, DYRK3, E2F1, E2F3, EBF4, ECE1, ECM2, EDNRA, EDNRB, EFEMP1, EFEMP2, EFNA4, EFNB1, EFNB3, EGFLAM, EGFR, EGLN3, EGR1, EGR3, EHD2, EHHADH, EIF3CL, EIF4A1, EIF4EBP1, EIF4EBP3, EIF5A2, EIF5AL1, ELF1, ELF4, ELFN1, ELOVL1, ELOVL2, EMB, EME1, EMID1, EMILIN1, EMILIN2, EMILIN3, EML1, EMP1, EMP2, EMP3, ENAH, ENC1, ENG, ENKUR, ENO1, ENPP6, EPAS1, EPB41L2, EPB41L4A, EPHA2, EPHA3, EPHB2, EPHB4, EPSTI1, ERAP1, ERAP2, ERBB2, ERBIN, ERCC6L, ERF, ERGIC3, ERI1, ERMAP, ESAM, ESRP2, ETNK2, ETS1, ETV4, ETV5, ETV6, EVC, EVI2A, EVI2B, EYA2, EZR, F11R, F12, F13A1, F3, F8, FADD, FADS2, FAM111A, FAM124B, FAM181A, FAM20A, FAM20C, FAM78A, FAM81A, FANCF, FANCI, FARP1, FAS, FAT4, FBLIM1, FBLN1, FBLN5, FBN1, FBXL7, FBXO32, FBXO36, FCER1G, FCGBP, FCGR1A, FCGR2A, FCGR3A, FCGRT, FDXACB1, FERMT1, FERMT2, FERMT3, FES, FGD2, FGD3, FGD5, FGF11, FGF2, FGL2, FGR, FHL2, FHL3, FIBIN, FILIP1L, FJX1, FKBP10, FKBP1A, FKBP5, FKBP9, FLI1, FLNA, FLNC, FLRT2, FLT3LG, FLT4, FLVCR2, FMO4, FMOD, FN1, FNDC3B, FOS, FOSB, FOSL1, FOXC1, FOXD1, FOXJ1, FOXM1, FOXO1, FOXO3B, FOXS1, FPGT, FPR1, FREM2, FRMD4B, FRZB, FSCN1, FSTL1, FTL, FUCA1, FUCA2, FXYD5, FYB1, FYCO1, FZD5, FZD8, G0S2, G6PC3, GAB1, GAB3, GADD45A, GAL3ST4, GALM, GALNT1, GALNT10, GALNT2, GALNT6, GAR1, GAS1, GASK1B, GATD3, GBE1, GBP1, GBP2, GBP3, GBP4, GDF1, GEM, GFAP, GGT5, GHR, GIMAP1, GIMAP2, GIMAP4, GIMAP5, GIMAP6, GIMAP7, GIMAP8, GINS2, GINS4, GIPC3, GJA1, GJA4, GJA5, GJB2, GLA, GLB1, GLB1L, GLB1L2, GLDC, GLDN, GLI2, GLI3, GLIPR1, GLIPR2, GLIS3, GLT8D2, GLUD2, GM2A, GMFG, GMIP, GNA12, GNA14, GNA15, GNAI2, GNB4, GNG11, GNG12, GNG2, GNG5, GNL3L, GNS, GOLIM4, GOSR2, GPC3, GPC4, GPC6, GPNMB, GPR132, GPR137B, GPR153, GPR160, GPR37, GPR4, GPSM3, GPX1, GPX7, GRAMD2B, GRAP, GRN, GSDMD, GSDME, GSN, GSTK1, GSTZ1, GTSE1, GUCY1A1, GULP1, GYG2, GYPC, H1-2, H2AC6, HAAO, HAPLN3, HARBI1, HAUS1, HAVCR2, HCFC2, HCK, HCLS1, HCST, HDAC1, HEG1, HEPACAM, HEPH, HERC5, HERC6, HES1, HEXB, HEYL, HFE, HGF, HHAT, HHEX, HK2, HK3, HLA-A, HLA-B, HLA-C, HLA-DMA, HLA-DMB, HLA-DOA, HLA-DPA1, HLA-DPB1, HLA-DQB1, HLA-DRA, HLA-DRB1, HLA-DRB5, HLA-E, HLX, HM13, HMCN1, HMG20B, HMGB2, HMGB3, HMGCL, HMGN4, HMMR, HMOX1, HNMT, HOPX, HP, HPSE, HS1BP3, HS2ST1, HSD17B10, HSD17B8, HSD3B7, HSDL2, HSP90B1, HSPA5, HSPA6, HSPB1, HSPB6, HSPB8, HSPG2, HTRA1, HVCN1, HYAL2, HYCC1, ICAM1, ICAM3, ID1, ID2, ID3, ID4, IDH1, IDH2, IDS, IER3, IER5L, IFI16, IFI30, IFI35, IFI44, IFI44L, IFI6, IFIH1, IFIT2, IFIT3, IFITM1, IFITM2, IFITM3, IFNGR1, IFNGR2, IFT57, IFT70A, IGDCC4, IGF2, IGFBP2, IGFBP3, IGFBP4, IGFBP5, IGFBP6, IGFBP7, IGSF1, IGSF11, IGSF3, IGSF6, IKBIP, IKBKE, IKZF1, IL10RA, IL10RB, IL12A, IL13RA1, IL15RA, IL17RD, IL18, IL1R1, IL1RAP, IL2RG, IL32, IL33, IL4I1, IL4R, IMPA2, IMPACT, INAVA, INF2, INHBB, INMT, INPP5D, INPPL1, IPO4, IQCH, IQCK, IQGAP1, IQGAP2, IRAG2, IRAK1, IRAK3, IRAK4, IRF1, IRF5, IRF8, ISG15, ISG20, ISLR, ISOC1, ITGA1, ITGA2, ITGA4, ITGA5, ITGA6, ITGAL, ITGAM, ITGAV, ITGAX, ITGB1, ITGB2, ITGB4, ITGB5, ITGB7, ITGB8, ITM2C, ITPA, ITPKB, ITPR2, ITPRIP, ITPRIPL2, JAG1, JPH2, JUNB, KALRN, KANK2, KCNE3, KCNE4, KCNF1, KCNJ2, KCNJ8, KCNK2, KCNMB1, KCNQ1, KCNS3, KCNT2, KDELR1, KDELR2, KDELR3, KDR, KIAA0040, KIAA1549, KIF11, KIF15, KIF17, KIF23, KIF24, KIF2C, KIF7, KIF9, KITLG, KLF10, KLF5, KLHL13, KLHL4, KPNA2, L3MBTL4, LACTB2, LAIR1, LAMA1, LAMA2, LAMA4, LAMB2, LAMB3, LAMC1, LAMC3, LAMP2, LAP3, LAPTM4A, LAPTM4B, LAPTM5, LAT2, LAYN, LBH, LBR, LCP1, LCP2, LCTL, LDB2, LDHA, LEF1, LFNG, LGALS1, LGALS3, LGALS3BP, LGALS9, LGMN, LHFPL2, LHFPL3, LILRB1, LILRB2, LILRB4, LIMD1, LIMD2, LIPA, LITAF, LIX1, LMAN2, LMNA, LMO2, LMO4, LOX, LOXL2, LOXL3, LOXL4, LPAR2, LPAR6, LPCAT2, LPL, LPXN, LRATD2, LRIG1, LRIG3, LRP10, LRP5, LRRC17, LRRC32, LRRC42, LRRC4C, LRRC8B, LRRC8C, LRRCC1, LRRN4CL, LSP1, LTBP1, LTBP2, LTBP4, LTBR, LUM, LY6H, LY75, LY96, LYL1, LYPD1, LYZ, LZTS1, MAD2L1, MAFB, MAFF, MAGED4, MAGED4B, MAGEL2, MAGT1, MALL, MAN1A1, MAN2A1, MAN2B1, MAN2B2, MANF, MAOB, MAP1LC3B2, MAP3K8, MAP7D3, MAPKAPK3, MAPRE1, MASP1, MAST3, MATN2, MATN3, MATR3, MBOAT1, MCHR1, MCM2, MCM5, MCUB, MDFI, MDFIC, MDK, MECOM, MED18, MERTK, MEST, METTL1, MEX3A, MFAP3, MFAP4, MFGE8, MFNG, MFSD1, MFSD2A, MGAT2, MGP, MGST1, MINDY4, MIPEP, MITF, MKRN3, MLEC, MLF1, MLKL, MMD, MMP11, MMP14, MMP19, MMP2, MMP28, MNDA, MORN2, MOV10, MPEG1, MPST, MPV17L2, MPZL1, MPZL2, MR1, MRC2, MRPL14, MRPL24, MRPL51, MS4A4A, MS4A6A, MS4A7, MSI1, MSMP, MSN, MSR1, MSX1, MT1G, MT1X, MT2A, MTHFD2, MTMR11, MUC1, MVP, MX1, MX2, MXRA8, MYC, MYCBP, MYCN, MYD88, MYL12A, MYL6, MYL9, MYLK, MYO10, MYO1B, MYO1E, MYO1F, MYO1G, MYO5B, MYO7A, MYOF, NAGA, NAGLU, NAGS, NAMPT, NAT1, NAXE, NBPF10, NCALD, NCAN, NCAPG, NCAPH, NCF1, NCF2, NCKAP1L, NCSTN, NDE1, NDRG1, NECAB1, NECAP2, NECTIN2, NECTIN3, NEDD1, NEDD4, NEDD9, NEK11, NEK6, NES, NEURL1B, NEXN, NFAM1, NFATC1, NFKB2, NFKBIA, NGEF, NHSL3, NIBAN1, NID1, NID2, NINJ1, NINJ2, NIP7, NIPAL4, NLRC5, NLRP3, NMB, NME1, NME2, NMI, NMNAT1, NNMT, NOD2, NOP10, NOTCH1, NOTCH2, NOTCH3, NPAS3, NPC2, NPHP1, NPL, NPM3, NPNT, NPTX2, NQO1, NRARP, NRAS, NRGN, NRM, NRP1, NRP2, NT5E, NTN1, NUDT1, NUDT14, NUF2, NUP37, NUSAP1, NXT1, NXT2, OAF, OAS1, OAS2, OAS3, OASL, OCIAD2, ODC1, OLFM2, OLFML2A, OLFML2B, OLFML3, OLIG2, OLR1, OPN3, ORAI1, ORMDL2, OSBPL10, OSBPL3, OSMR, OST4, OSTC, OTULINL, OXTR, P2RY1, P2RY13, P4HA1, P4HB, PABPC1L, PACC1, PACRG, PADI2, PAICS, PALLD, PALMD, PAMR1, PANX1, PAPSS2, PARD3, PARM1, PARP12, PARP14, PARP3, PARP4, PARP8, PARP9, PARVA, PARVG, PAX8, PCBD2, PCDH10, PCDH17, PCDH18, PCDH19, PCDH7, PCDH8, PCDHB7, PCDHB8, PCDHB9, PCNA, PCOLCE2, PCSK1, PCSK5, PDE4B, PDE7B, PDE8A, PDF, PDGFC, PDGFRA, PDGFRB, PDIA4, PDIA5, PDIA6, PDK3, PDK4, PDLIM1, PDLIM4, PDLIM5, PDLIM7, PDPN, PDZD11, PDZRN3, PEAK3, PEX11G, PFKFB2, PFN1, PGCKA1, PGF, PGLS, PGM2, PHB1, PHETA2, PHF11, PHGDH, PHLDA1, PHLDB2, PI15, PID1, PIF1, PIGT, PIK3AP1, PIK3R5, PIK3R6, PIMREG, PIPOX, PIRT, PLA2G4A, PLA2G5, PLAAT1, PLAAT4, PLAT, PLAU, PLAUR, PLB1, PLBD1, PLCB2, PLCG2, PLD1, PLEK, PLEKHA2, PLEKHA4, PLEKHF2, PLEKHG1, PLEKHG2, PLEKHM3, PLEKHO2, PLIN2, PLIN3, PLK2, PLK3, PLOD1, PLOD2, PLOD3, PLP2, PLPP3, PLPPR4, PLPPR5, PLS3, PLSCR1, PLTP, PLVAP, PLXDC2, PLXND1, PMAIP1, PMEPA1, PMM2, PMP2, PMP22, PNO1, PNP, PNPO, POC1A, PODN, PODXL, POFUT1, POGLUT3, POLD4, POLE2, POLE4, POLQ, POLR2G, POLR2L, PON2, POPDC1, POU3F2, PPFIBP1, PPIB, PPIC, PPM1M, PPP1CB, PPP1R14B, PPP1R3B, PPP1R3C, PRCP, PRDM5, PRDX4, PRDX6, PREX1, PRF1, PRICKLE2, PRICKLE3, PRKCH, PRKD1, PRKD2, PRKD3, PRKX, PRMT2IP, PROCR, PROM1, PROS1, PRPS2, PRR11, PRR5, PRR5L, PRRG1, PRRG4, PRRX1, PRSS23, PRTFDC1, PRTG, PSAT1, PSD4, PSENEN, PSMA2, PSMB10, PSMB3, PSMB8, PSMB9, PSME1, PSPH, PSRC1, PSTPIP1, PSTPIP2, PTAFR, PTGES, PTGFRN, PTGIS, PTGS1, PTK7, PTN, PTPN13, PTPN6, PTPN7, PTPN9, PTPRC, PTPRO, PTPRZ1, PTTG1, PTTG1IP, PTX3, PWP2, PXDN, PYCARD, PYCR1, PYGL, QKI, QNG1, QPCT, QPRT, RAB13, RAB20, RAB31, RAB32, RAB34, RAB36, RAB3IL1, RAB42, RAC2, RAD51, RAD51AP1, RAD9B, RAMP1, RAMP2, RAMP3, RANBP3L, RAP2B, RAP2C, RARB, RARRES1, RARRES2, RASGRP3, RASGRP4, RASL12, RASSF5, RBBP8, RBM43, RBM47, RBMS1, RBP1, RBPMS2, RCAN1, RCBTB2, RCN3, RCSD1, RDH10, RDX, RECQL, REEP4, RELB, RELL1, RENBP, REST, RFC2, RFTN1, RFX4, RFXANK, RGMA, RGPD3, RGS1, RGS10, RGS16, RGS19, RGS2, RGS3, RGS4, RHBDF2, RHOA, RHOBTB1, RHOBTB3, RHOC, RHOG, RHOJ, RHOQ, RHOU, RIBC1, RIN2, RIN3, RIPK2, RIPK3, RIPOR3, RIT1, RNASE1, RNASE4, RNASEH2A, RNASEL, RNASET2, RND2, RND3, RNF125, RNF135, RNF144B, RNF180, ROBO4, ROMO1, RP2, RPL39L, RPL41, RPN1, RPN2, RPP40, RPSA2, RRAS, RREB1, RSAD2, RTKN, RUNX1, RUNX2, RUNX3, RUVBL1, S100A10, S100A11, S100A16, S100A2, S100A4, S100A6, S100A8, S100A9, S1PR2, S1PR3, SACK1D, SACK1H, SALL1, SALL3, SAMD5, SAMD9, SAMD9L, SAMSN1, SAP30, SASH3, SAT1, SATB2, SCAMP2, SCARA3, SCARF2, SCIN, SCRG1, SDC1, SDC3, SDC4, SDCBP, SDF2L1, SDK1, SDSL, SEC11A, SEC14L2, SEC24D, SEC61A1, SEC61B, SEC61G, SECTM1, SELENON, SELENOP, SELL, SELPLG, SEMA3C, SEMA5A, SEMA5B, SEMA6D, SERF1A, SERINC2, SERPINA1, SERPINB8, SERPINE1, SERPINF1, SERPING1, SERPINH1, SERTAD1, SERTAD3, SF3B5, SFRP2, SFRP4, SGO2, SGSH, SH2B3, SH2D4A, SH3BGR, SH3BGRL, SH3BGRL3, SH3BP2, SH3BP4, SH3KBP1, SH3RF1, SH3RF3, SH3TC1, SHB, SHC1, SHC4, SHCBP1, SHISA5, SHKBP1, SHROOM2, SHROOM4, SIGLEC10, SIL1, SIPA1, SIPA1L2, SIX5, SKA1, SKA3, SKAP2, SLA, SLC11A1, SLC12A4, SLC12A7, SLC12A8, SLC15A3, SLC16A1, SLC16A3, SLC16A4, SLC1A5, SLC25A13, SLC25A15, SLC25A20, SLC25A24, SLC26A4, SLC29A3, SLC2A10, SLC2A5, SLC31A1, SLC31A2, SLC35A2, SLC35C1, SLC35D2, SLC35F1, SLC35F2, SLC37A2, SLC38A3, SLC39A1, SLC39A11, SLC39A14, SLC39A4, SLC39A8, SLC3A2, SLC40A1, SLC43A3, SLC44A5, SLC49A4, SLC4A2, SLC61A1, SLC66A3, SLC6A9, SLC7A11, SLC7A7, SLC9A9, SLCO1C1, SLCO2A1, SLCO2B1, SLFN11, SLFN12, SLFN13, SLIT1, SMAD1, SMAD3, SMC4, SMO, SMOX, SNRPD2, SNTB1, SNURF, SNX18, SNX7, SOAT1, SOCS2, SOCS3, SOD2, SOD3, SORT1, SOX11, SOX2, SOX21, SOX6, SOX9, SP100, SP110, SP140, SP140L, SPA17, SPAG4, SPARC, SPARCL1, SPATA24, SPATA6, SPATS2L, SPDYE8, SPG21, SPHK1, SPI1, SPN, SPOCD1, SPP1, SPR, SPRED1, SPRY1, SPRY4, SPSB1, SPSB4, SPTLC1, SPTLC3, SQOR, SRBD1, SRGN, SRI, SRPRB, SRPX, SSBP1, SSR2, SSR3, ST14, ST6GAL1, ST8SIA4, STAB1, STARD13, STARD3NL, STARD8, STAT1, STAT6, STC2, STEAP3, STIL, STING1, STK17A, STK17B, STK3, STK32B, STOM, STON2, STX17, STXBP2, SUCLG2, SULF1, SULF2, SULT1C4, SUMF1, SUMF2, SURF4, SUSD1, SVIL, SWAP70, SYDE1, SYK, SYNC, SYNPO, SYPL1, SYS1, SYT17, SYTL3, SYTL4, TAGAP, TAGLN, TAGLN2, TAL1, TAP1, TAPBPL, TARDBP, TAX1BP3, TBC1D8B, TBL2, TBX15, TBX19, TBX2, TBXA2R, TBXAS1, TCEA3, TCF12, TCF7, TCIM, TCIRG1, TCN2, TCTN1, TEAD1, TEAD2, TEAD3, TES, TEX264, TFCP2L1, TFPI, TGFB1, TGFB1I1, TGFB2, TGFB3, TGFBI, TGFBR2, TGFBR3, TGIF1, TGIF2, TGM2, THBD, THBS1, THBS2, THBS4, TICAM1, TIMP1, TIMP2, TIMP3, TIPARP, TIPE2, TIPE3, TK1, TLCD1, TLR1, TLR2, TLR3, TLR4, TLR5, TLR6, TM4SF1, TM6SF1, TM7SF3, TM9SF1, TMBIM1, TMBIM6, TMC6, TMC8, TMCC3, TMCO1, TMCO4, TMED1, TMED10, TMED2, TMED5, TMED7, TMED9, TMEM100, TMEM101, TMEM106A, TMEM117, TMEM119, TMEM123, TMEM131L, TMEM140, TMEM150C, TMEM154, TMEM158, TMEM17, TMEM176A, TMEM176B, TMEM179B, TMEM185B, TMEM187, TMEM204, TMEM44, TMEM45A, TMEM47, TMEM53, TMEM54, TMEM60, TMEM64, TMEM71, TMEM86A, TMSB10, TMSB15A, TMTC1, TMX1, TNC, TNFAIP2, TNFAIP3, TNFAIP8, TNFRSF10B, TNFRSF10D, TNFRSF11A, TNFRSF11B, TNFRSF12A, TNFRSF19, TNFRSF1A, TNFRSF1B, TNFRSF21, TNFSF10, TNFSF13, TNFSF13B, TNIP2, TNS1, TOMM34, TOP1MT, TOR3A, TOX, TOX3, TP53, TP53I13, TP53I3, TPBG, TPP1, TPPP3, TPST1, TPX2, TRAF3IP2, TRAF4, TRAF5, TRAM1, TRAM2, TRIAP1, TRIM14, TRIM21, TRIM22, TRIM36, TRIM38, TRIM47, TRIM5, TRIP10, TRIP13, TRIP6, TRMT2B, TRPC4, TRPC6, TRPS1, TRPV2, TSEN34, TSHZ3, TSKU, TSPAN12, TSPAN14, TSPAN6, TSPO, TTC23, TTF2, TTYH2, TUBA1A, TUBA1C, TUBB6, TWSG1, TXNDC17, TXNDC5, TYMP, TYMS, TYROBP, UACA, UAP1L1, UBA7, UBE2L6, UBE2T, UCP2, UGGT2, UHRF1, UNC93B1, USP18, UTRN, VAMP3, VAMP5, VAMP8, VANGL1, VASN, VASP, VAT1, VAV1, VAV2, VCAM1, VCAN, VDR, VEGFA, VENTX, VGF, VIM, VKORC1, VMO1, VPS25, VRK2, VSIG4, VSIR, VWA1, VWA5A, VWF, WARS2, WAS, WASF2, WDR1, WDR5B, WEE1, WIPF1, WLS, WNT4, WNT5A, WWTR1, XAF1, XBP1, XRCC4, YAP1, YES1, YIF1A, ZBTB42, ZBTB7C, ZBTB9, ZC3HAV1, ZDHHC12, ZDHHC4, ZFHX3, ZFHX4, ZFP36, ZFP36L1, ZFP36L2, ZMPSTE24, ZMYND15, ZNF217, ZNF277, ZNF311, ZNF396, ZNF436, ZNF469, ZNF503, ZNF90, ZNRF2, ZP3, ZSWIM4, ZWINT

Column: mmc3.xlsx-Proneural-Unnamed_4
Genes (1906): A2M, AADAT, AASS, ABCA1, ABCC3, ABCC4, ABCC9, ABCD1, ABHD15, ABHD4, ABHD5, ABI3, ABI3BP, ACE, ACP5, ACTA2, ACTB, ACTG1, ACTL6A, ACTMAP, ACTN1, ACVRL1, ADA, ADAM12, ADAMTS14, ADAMTS4, ADAMTS7, ADAMTS8, ADAMTS9, ADAP2, ADCY7, ADH5, ADISSP, ADM, ADORA3, ADPRH, AEBP1, AEN, AFAP1L1, AGA, AGPAT5, AGRN, AGTRAP, AHCY, AHR, AIF1, AIF1L, AIMP2, AKAP13, AKAP19, AKNA, ALCAM, ALDH1B1, ALDH3B1, ALDH4A1, ALK, ALOX5AP, AMIGO2, AMOT, ANG, ANGPT2, ANGPTL4, ANKRD45, ANLN, ANO6, ANPEP, ANTXR1, ANTXR2, ANXA1, ANXA2, ANXA4, ANXA5, AP1S1, APBB1IP, APBB2, APCDD1, APH1A, APLF, APLN, APLNR, APOBEC3C, APOC1, APOE, APOL1, APOL6, AQP1, AQP4, ARC, ARF4, ARHGAP10, ARHGAP11A, ARHGAP18, ARHGAP25, ARHGAP30, ARHGAP31, ARHGAP42, ARHGDIB, ARHGEF6, ARID5A, ARID5B, ARL4A, ARL6IP6, ARMH4, ARPC1B, ARPC5, ARRDC4, ARSD, ASAP1, ASAP3, ASCL1, ASXL3, ATAD2, ATF3, ATF5, ATOH8, ATP10D, ATP13A4, ATP6V0E1, ATP7A, ATP8B1, ATRNL1, AURKA, AXL, AZGP1, B2M, B3GALNT2, B3GALT2, B3GNT2, B3GNT5, B3GNT7, B3GNT9, B4GALT2, B9D2, BAALC, BACE2, BAIAP3, BAMBI, BARD1, BATF2, BATF3, BAZ1A, BBOX1, BBS12, BCAN, BCAT1, BCHE, BCKDHA, BCL11A, BCL11B, BCL2L11, BCL2L12, BCL3, BCL6B, BDH2, BEND5, BGN, BIN2, BIRC3, BLOC1S1, BMP2, BMP7, BMP8A, BNC2, BPNT1, BRCA1, BRCA2, BRIP1, BST1, BST2, BTG3, BTK, BTN3A2, BUB1B, BYSL, BZW2, C19orf38, C1GALT1C1, C1QA, C1QB, C1QC, C1QL1, C1QTNF1, C1QTNF6, C1R, C1RL, C1S, C1orf198, C2, C22orf23, C2CD4C, C2orf72, C3, C3AR1, C3orf38, C4A, C5AR1, C5orf34, C6orf120, C7orf25, CA12, CA14, CA2, CACHD1, CACNA1H, CACNA2D4, CACNG4, CALCRL, CALHM5, CALR, CALU, CANT1, CAP1, CAPG, CAPN5, CARD10, CARD6, CARHSP1, CASP1, CASP4, CASP7, CASP8, CAT, CAV1, CAV2, CBFB, CBX2, CCDC102A, CCDC102B, CCDC14, CCDC15, CCDC152, CCDC160, CCDC3, CCDC71, CCDC73, CCDC74A, CCDC8, CCDC80, CCDC86, CCDC90B, CCL2, CCN1, CCN2, CCNB1, CCNB2, CCND1, CCND2, CCNE2, CCNYL1, CCRL2, CD109, CD14, CD163, CD24, CD248, CD276, CD300A, CD302, CD34, CD36, CD37, CD38, CD4, CD44, CD53, CD58, CD63, CD68, CD74, CD81, CD82, CD9, CD93, CD99, CDC14A, CDC14B, CDC20, CDC25A, CDC25C, CDC42EP1, CDC42EP3, CDC6, CDCA4, CDCA5, CDCA7, CDCA7L, CDCA8, CDH11, CDH13, CDH2, CDH5, CDH6, CDK1, CDK2, CDK2AP1, CDK4, CDK6, CDKN1A, CDKN1C, CDKN2B, CDKN2C, CDKN3, CDT1, CDYL, CEBPA, CEBPB, CEBPD, CELSR1, CENPF, CENPH, CENPI, CENPK, CENPL, CENPM, CENPN, CENPQ, CENPW, CFAP119, CFI, CH25H, CHCHD5, CHEK1, CHEK2, CHI3L1, CHIC2, CHPF, CHST14, CHST15, CHST3, CHST9, CIAO2A, CIB1, CISH, CITED1, CKAP4, CKLF, CKS1B, CKS2, CLCF1, CLDN11, CLEC14A, CLEC2D, CLEC7A, CLIC1, CLIC4, CLN5, CLPB, CMPK2, CMTM1, CMTM3, CMTM5, CMTM6, CNKSR3, CNN2, CNN3, CNP, CNPY3, COL11A1, COL12A1, COL14A1, COL1A1, COL1A2, COL20A1, COL3A1, COL4A1, COL4A2, COL5A2, COL6A2, COL6A3, COL9A3, COPZ2, COQ2, CORO1C, COTL1, CP, CPM, CPNE2, CPNE5, CPS1, CPT1A, CPT2, CRACD, CRB2, CREB3L1, CREB3L2, CRIP1, CRIP2, CRISPLD1, CRTAP, CRYAB, CRYBG3, CRYZ, CSF1R, CSF2RB, CSF3R, CSGALNACT1, CSPG4, CSPG5, CSRP2, CTF1, CTHRC1, CTNNA1, CTNNAL1, CTNS, CTSB, CTSC, CTSH, CTSO, CTSS, CTXN1, CX3CL1, CX3CR1, CXCL12, CXCL14, CXCL16, CXCR4, CYB561D2, CYBA, CYBB, CYBRD1, CYFIP1, CYP1B1, CYP27B1, CYREN, CYTH4, CYTIP, DAD1, DAG1, DAP, DAPK1, DARS2, DBI, DBN1, DCAF13, DCHS1, DCLK2, DCN, DCX, DDAH2, DDN, DDOST, DDR1, DDX28, DDX60, DDX60L, DECR1, DEGS1, DENND2A, DENND2D, DENND3, DEPDC1B, DEPDC7, DERA, DGAT2, DGKB, DHRS3, DHRSX, DIAPH2, DIAPH3, DIPK1C, DIPK2B, DIRAS3, DISC1, DLL1, DLL3, DNAAF19, DNAH7, DNAH9, DNALI1, DNASE2, DOCK10, DOCK11, DOCK2, DOCK6, DOCK8, DOK1, DOK5, DOLK, DPCD, DPEP2, DPYD, DPYSL3, DRAM1, DRP2, DSC2, DSEL, DTX3L, DTYMK, DUSP19, DUSP6, DYNC2I2, DYNLT1, DYRK3, E2F1, E2F3, EBF4, ECE1, ECM2, ECT2, EDNRA, EDNRB, EEPD1, EFEMP1, EFHD1, EFNB1, EFNB3, EGFLAM, EGFR, EGLN3, EGR1, EGR3, EHD2, EHHADH, EIF3CL, EIF4A1, EIF4EBP1, EIF4EBP3, EIF5A2, EIF5AL1, ELF1, ELF4, ELFN1, ELOVL1, EMB, EME1, EMILIN1, EMILIN2, EMILIN3, EML1, EMP1, EMP3, ENAH, ENC1, ENG, ENKUR, ENO1, ENOX1, ENPP6, EPAS1, EPB41L2, EPB41L4A, EPHA2, EPHA3, EPHB2, EPHB4, EPOP, EPSTI1, ERAP2, ERBB3, ERBIN, ERCC6L, ERCC8, ERF, ERMAP, ESAM, ESRP2, ETFRF1, ETNK2, ETS1, ETV4, ETV6, EVC, EVI2A, EVI2B, EYA2, EZH2, EZR, F12, F13A1, F3, FADD, FADS2, FAM110A, FAM111A, FAM124B, FAM181A, FAM181B, FAM20A, FAM78A, FAM81A, FANCD2, FANCF, FANCI, FARP1, FAS, FAT3, FAT4, FBLIM1, FBLN1, FBLN5, FBN1, FBXL14, FBXL18, FBXL7, FBXO32, FBXO5, FCER1G, FCGBP, FCGR1A, FCGR2A, FCGR3A, FCGRT, FDXACB1, FERMT1, FERMT2, FERMT3, FGD2, FGD3, FGF11, FGF13, FGL2, FHL3, FHOD3, FIBIN, FILIP1L, FJX1, FKBP10, FKBP5, FKBP9, FLI1, FLNA, FLNC, FLRT2, FLT3LG, FLT4, FLVCR2, FMO4, FMOD, FN1, FNDC3B, FOS, FOSL1, FOXD1, FOXJ1, FOXM1, FOXO1, FOXO3B, FOXS1, FPGT, FPR1, FREM2, FRMD4B, FRZB, FSCN1, FSTL1, FTL, FUCA2, FXYD5, FYB1, FYCO1, FZD5, FZD8, G6PC3, GAB1, GAB3, GADD45A, GAL3ST1, GAL3ST4, GALM, GALNT1, GALNT10, GAR1, GAS1, GASK1A, GATD3, GBE1, GBP1, GBP2, GBP3, GDF1, GEM, GFAP, GGT5, GHR, GIMAP2, GIMAP4, GIMAP5, GIMAP6, GIMAP8, GINS1, GINS2, GINS4, GIPC3, GJA1, GJA4, GJB2, GLB1L2, GLDC, GLDN, GLI2, GLI3, GLIPR1, GLIPR2, GLIS3, GLTP, GLUD2, GM2A, GMFG, GMIP, GNA12, GNA14, GNAI2, GNB4, GNG12, GNG2, GNG5, GNL3L, GNS, GOLIM4, GOSR2, GPC2, GPC3, GPC4, GPC6, GPM6B, GPNMB, GPR137B, GPR153, GPR160, GPR17, GPR37, GPSM2, GPSM3, GPX1, GPX7, GRAMD2B, GRAP, GRIA3, GRIK3, GRIN3A, GRN, GSDME, GSG1L, GSN, GSTK1, GSTZ1, GTSE1, GUCY1A1, GULP1, GYG2, GYPC, H1-2, H2AC6, H2AX, HAPLN3, HARBI1, HAUS1, HAVCR2, HCFC2, HCK, HCLS1, HCST, HDAC1, HEG1, HEPACAM, HEPN1, HERC5, HERC6, HES1, HES4, HES6, HEY1, HEY2, HEYL, HFE, HGF, HHAT, HHEX, HK2, HLA-A, HLA-B, HLA-C, HLA-DMA, HLA-DMB, HLA-DOA, HLA-DPA1, HLA-DPB1, HLA-DQB1, HLA-DRA, HLA-DRB1, HLA-DRB5, HLA-E, HMCN1, HMG20B, HMGB2, HMGB3, HMGN4, HMMR, HMOX1, HNMT, HNRNPA1L2, HOPX, HP, HPSE, HROB, HSD17B10, HSDL2, HSPA6, HSPB1, HSPB6, HSPB8, HSPG2, HTRA1, HUNK, HYAL2, HYCC1, ICAM1, ICAM3, ID1, ID2, ID3, ID4, IDH1, IDH2, IDS, IER3, IER5L, IFI16, IFI30, IFI35, IFI44, IFI44L, IFI6, IFIH1, IFIT3, IFITM2, IFITM3, IFNGR1, IFNGR2, IFT70A, IGDCC4, IGF2, IGFBP2, IGFBP3, IGFBP4, IGFBP5, IGFBP7, IGSF11, IGSF3, IGSF6, IKBIP, IKZF1, IL10RA, IL12A, IL13RA1, IL15RA, IL17RD, IL18, IL1RAP, IL2RG, IL33, IL4I1, ILF2, IMPA2, IMPACT, INAVA, INF2, INHBB, INPP5D, INPPL1, IQCH, IQCK, IQGAP2, IRAG2, IRAK1, IRF8, ISG15, ISG20, ISLR, ISOC1, ITGA1, ITGA5, ITGA6, ITGAL, ITGAX, ITGB1, ITGB2, ITGB4, ITGB8, ITM2A, ITM2C, ITPA, ITPR2, ITPRIP, ITPRIPL2, JAG1, JAM3, JPH2, KANK2, KCNE3, KCNE4, KCNF1, KCNIP1, KCNJ2, KCNJ8, KCNK2, KCNMB1, KCNQ1, KCNS3, KCNT2, KDELR1, KDELR2, KDELR3, KDR, KHDRBS3, KIAA0040, KIAA1549, KIF11, KIF15, KIF17, KIF21B, KIF23, KIF24, KIF26A, KIF2C, KIF7, KITLG, KLF10, KLHL13, KLHL25, KLHL4, KPNA2, L3MBTL4, LACTB2, LAIR1, LAMA1, LAMA4, LAMB2, LAMC3, LAMP2, LAP3, LAPTM4A, LAPTM4B, LAPTM5, LAT2, LAYN, LBH, LBR, LCP1, LCP2, LCTL, LDB2, LEF1, LFNG, LGALS1, LGALS3BP, LGALS9, LGMN, LHFPL2, LHFPL3, LIFR, LILRB1, LILRB2, LILRB4, LIMD1, LIMD2, LIPA, LITAF, LIX1, LMAN2, LMO2, LMO4, LOX, LOXL2, LOXL3, LPAR2, LPAR6, LPCAT2, LPL, LRATD2, LRIG1, LRIG3, LRP10, LRP5, LRRC10B, LRRC17, LRRC42, LRRC4C, LRRC8B, LRRC8C, LRRCC1, LRRN1, LRRTM1, LRRTM4, LSM2, LSM5, LSP1, LTBP1, LTBP4, LUM, LUZP2, LY6H, LY96, LYL1, LYPD1, LYZ, LZTS1, MAD2L1, MAFB, MAFF, MAGED4, MAGED4B, MAGEL2, MAGT1, MAN2B2, MANF, MAP1LC3B2, MAP3K8, MAP7D3, MAPKAPK3, MAPRE1, MARCKSL1, MASP1, MAST3, MATN2, MATN3, MATR3, MBOAT1, MCHR1, MCM2, MCM5, MCUB, MDFI, MDFIC, MDK, MERTK, MEST, METTL1, METTL9, MEX3A, MFAP3, MFAP4, MFGE8, MFNG, MFSD1, MFSD2A, MGP, MIDN, MITF, MKRN3, MMD, MMP14, MMP19, MMP2, MMP28, MNDA, MORN2, MOV10, MPEG1, MPST, MPV17L2, MPZL1, MR1, MRC2, MRPL14, MRPL24, MRPL51, MS4A4A, MS4A6A, MS4A7, MSH5, MSI1, MSMP, MSN, MSR1, MSTN, MSX1, MT1X, MT2A, MTHFD2, MUC1, MX1, MX2, MXD3, MYC, MYCN, MYL9, MYLK, MYLK2, MYO10, MYO1B, MYO1E, MYO1F, MYO5B, MYOF, NAGA, NAGLU, NAGS, NAT1, NAV1, NAXE, NCALD, NCAN, NCAPD2, NCAPG, NCAPG2, NCAPH, NCF1, NCF2, NCKAP1L, NCKAP5, NDE1, NDN, NDRG1, NECAB1, NECAB2, NECTIN2, NECTIN3, NEDD1, NEDD4, NEDD9, NEK6, NES, NEU4, NEURL1B, NFAM1, NFATC1, NFKB2, NGEF, NIBAN1, NID1, NID2, NINJ1, NINJ2, NIP7, NKAIN4, NKIRAS2, NKX2-2, NLGN3, NLRC5, NLRP3, NMB, NME1, NME2, NMI, NMNAT1, NNMT, NOP10, NOTCH1, NOTCH2, NOTCH3, NPAS3, NPC2, NPL, NPM3, NPNT, NPTX2, NQO1, NRARP, NRAS, NRGN, NRM, NRP1, NRP2, NT5E, NTN1, NTN4, NUDT1, NUF2, NUP37, NUSAP1, NXPH1, NXT1, NXT2, OAF, OAS1, OAS2, OAS3, OASL, OCIAD2, ODC1, OLFM2, OLFML2A, OLFML2B, OLFML3, OLIG1, OLIG2, OLR1, OPN3, ORAI1, ORMDL2, OS9, OSBPL3, OSMR, OST4, OSTC, OXTR, P2RY13, P4HA1, PABPC1L, PACC1, PACRG, PADI2, PAICS, PALLD, PALMD, PAMR1, PANX1, PAQR4, PARD3, PARP12, PARP14, PARP4, PARP9, PARVG, PAX8, PBX3, PCDH10, PCDH15, PCDH17, PCDH18, PCDH19, PCDH7, PCDH8, PCDHB16, PCDHB7, PCDHB8, PCDHB9, PCDHGA10, PCDHGC3, PCNA, PCOLCE2, PCSK1, PDE2A, PDE4B, PDE7B, PDE8A, PDF, PDGFC, PDGFRA, PDGFRB, PDIA4, PDIA5, PDIA6, PDK3, PDK4, PDLIM1, PDLIM4, PDLIM5, PDLIM7, PDPN, PDZD11, PDZRN3, PEAK3, PEMT, PFKFB2, PFN1, PGD, PGF, PGLS, PHB1, PHETA2, PHF21B, PHGDH, PHLDA1, PID1, PIF1, PIGT, PIK3AP1, PIK3R5, PIK3R6, PIMREG, PLA2G4A, PLAAT1, PLAAT4, PLAT, PLAU, PLAUR, PLB1, PLBD1, PLCB2, PLCG2, PLCXD2, PLD1, PLEK, PLEKHA2, PLEKHA4, PLEKHF2, PLEKHG1, PLEKHG2, PLEKHM3, PLEKHO2, PLIN2, PLIN3, PLK2, PLOD1, PLOD2, PLOD3, PLPP3, PLPPR4, PLPPR5, PLS3, PLSCR1, PLTP, PLVAP, PLXND1, PMEPA1, PMM2, PMP2, PMP22, PNO1, POC1A, PODN, PODXL, POFUT1, POLD4, POLE2, POLE4, POLH, POLQ, POLR2G, PON2, POPDC1, POU3F2, PPFIBP1, PPIB, PPIC, PPIL1, PPP1R14B, PPP1R3B, PRCP, PRDX4, PREX1, PRF1, PRH1, PRICKLE2, PRKD1, PRKD2, PRKD3, PRKX, PRMT2IP, PRMT6, PROM1, PROS1, PRR11, PRR5L, PRRX1, PRSS12, PRSS23, PRTFDC1, PRTG, PSAT1, PSD4, PSENEN, PSKH1, PSMA2, PSMB3, PSMB8, PSMB9, PSPH, PSRC1, PTAFR, PTGFRN, PTGIS, PTGS1, PTN, PTP4A3, PTPN13, PTPN6, PTPN7, PTPRC, PTPRO, PTPRZ1, PTTG1, PTTG1IP, PTX3, PWP2, PXDN, PYCR1, PYGL, QKI, QPCT, QPRT, RAB13, RAB20, RAB31, RAB32, RAB3IL1, RAB42, RAC2, RACGAP1, RAD51, RAD51AP1, RAD9B, RAMP1, RAMP2, RAMP3, RANBP3L, RAP2B, RARB, RASGRP3, RASGRP4, RASL10B, RASL12, RBBP8, RBM43, RBM47, RBP1, RCBTB2, RCOR2, RCSD1, RDH10, RDX, RELB, RELL1, RENBP, RFC2, RFTN1, RFX4, RFXANK, RGMA, RGPD3, RGS1, RGS10, RGS16, RGS19, RGS3, RHBDF2, RHOA, RHOBTB1, RHOBTB3, RHOC, RHOG, RHOQ, RHOU, RIN2, RIN3, RIPK2, RNASE1, RNASE4, RNASEH2A, RNASEL, RNASET2, RND2, RND3, RNF125, RNF13, RNF180, ROBO4, ROMO1, RP2, RPL27, RPL41, RPLP0, RPN1, RPN2, RPP40, RPS19, RPSA2, RRAS, RREB1, RSAD2, RTKN, RUNX1, RUNX2, RUNX3, RUVBL1, S100A10, S100A11, S100A16, S100A4, S100A9, S1PR2, S1PR3, SACK1D, SALL1, SALL3, SAMD5, SAMD9, SAMD9L, SAMSN1, SAP30, SASH3, SATB2, SCAMP2, SCARA3, SCARF2, SCFD2, SCIN, SCRG1, SDC1, SDC3, SDK1, SDK2, SDSL, SEC11A, SEC61A1, SEC61B, SEC61G, SECTM1, SELENOP, SELL, SELPLG, SEMA3C, SEMA5A, SEMA5B, SEMA6D, SERF1A, SERINC2, SERPINA1, SERPINB8, SERPINE1, SERPINE2, SERPINF1, SERPING1, SERPINH1, SERTAD1, SF3B5, SFRP2, SFRP4, SGK1, SGO2, SGSH, SH2D4A, SH3BGR, SH3BGRL, SH3BGRL3, SH3BP2, SH3BP4, SH3KBP1, SH3RF1, SH3RF3, SH3TC1, SHB, SHC4, SHCBP1, SHISA9, SHKBP1, SHROOM2, SHROOM4, SIGLEC10, SIL1, SINHCAF, SIPA1, SIPA1L2, SKA1, SKA3, SLA, SLC11A1, SLC12A4, SLC12A8, SLC14A1, SLC15A3, SLC16A1, SLC16A3, SLC1A5, SLC25A13, SLC25A15, SLC25A20, SLC29A4, SLC2A10, SLC2A5, SLC31A1, SLC31A2, SLC35B2, SLC35D2, SLC35F1, SLC35F2, SLC37A2, SLC38A3, SLC38A5, SLC39A1, SLC40A1, SLC43A3, SLC44A1, SLC44A5, SLC49A4, SLC4A2, SLC6A9, SLC7A7, SLC9A9, SLCO1C1, SLCO2A1, SLCO2B1, SLFN11, SLFN12, SLFN13, SLIT1, SLITRK2, SLN, SMAD1, SMC2, SMC4, SMO, SMOC1, SNTB1, SNURF, SNX18, SNX7, SOCS2, SOCS3, SOD3, SORT1, SOX10, SOX11, SOX2, SOX21, SOX4, SOX5, SOX6, SOX8, SOX9, SP100, SP110, SP140L, SPA17, SPARC, SPARCL1, SPATA24, SPDYE8, SPHK1, SPI1, SPIN4, SPN, SPOCD1, SPP1, SPR, SPRY1, SPSB1, SPSB4, SPTLC3, SQOR, SRBD1, SRGN, SRI, SRPRB, SRPX, SRR, SSBP1, SSR2, SSR3, ST14, ST6GAL1, ST6GAL2, ST8SIA4, STAB1, STARD3NL, STARD8, STC2, STIL, STING1, STK17A, STK17B, STK3, STK32B, STON2, STXBP2, SUCLG2, SULF1, SULF2, SULT1C4, SUMF1, SURF4, SUSD1, SWAP70, SYDE1, SYK, SYNC, SYPL1, SYT17, SYTL3, SYTL4, TACC3, TAGAP, TAGLN2, TAL1, TAP1, TAPBPL, TARDBP, TAX1BP3, TBX15, TBX19, TBX2, TBXA2R, TBXAS1, TCF12, TCF3, TCF7, TCIM, TCN2, TEAD1, TEAD2, TEAD3, TEDC2, TES, TEX264, TFPI, TGFB1, TGFB1I1, TGFB2, TGFBI, TGFBR2, TGIF1, TGIF2, THBD, THBS1, THBS2, THBS4, TIMELESS, TIMM8B, TIMP1, TIMP2, TIMP3, TIPARP, TIPE2, TIPE3, TK1, TLR1, TLR2, TLR3, TLR4, TLR5, TM4SF1, TM6SF1, TM7SF3, TM9SF1, TMBIM1, TMBIM6, TMC6, TMCC3, TMCO1, TMCO4, TMED1, TMED10, TMED2, TMED5, TMED7, TMED9, TMEM100, TMEM106A, TMEM108, TMEM117, TMEM119, TMEM123, TMEM131L, TMEM132B, TMEM140, TMEM154, TMEM158, TMEM176A, TMEM176B, TMEM179B, TMEM185B, TMEM204, TMEM44, TMEM45A, TMEM47, TMEM53, TMEM54, TMEM60, TMEM71, TMEM86A, TMEM97, TMSB10, TMSB15A, TMTC1, TMX1, TNC, TNFAIP2, TNFAIP3, TNFAIP8, TNFRSF10B, TNFRSF10D, TNFRSF11B, TNFRSF12A, TNFRSF19, TNFRSF1A, TNFRSF1B, TNFRSF21, TNFSF10, TNFSF13B, TNIP2, TNS1, TOP1MT, TOR3A, TOX, TOX2, TOX3, TP53, TP53I13, TP53I3, TPBG, TPST1, TPX2, TRAF3IP2, TRAF4, TRAIP, TRAM1, TRIB2, TRIM14, TRIM21, TRIM22, TRIM24, TRIM36, TRIM38, TRIM47, TRIM5, TRIP10, TRIP13, TRIP6, TRMT2B, TRPC4, TRPS1, TSEN34, TSFM, TSHZ3, TSKU, TSPAN12, TSPAN14, TSPAN31, TSPAN6, TSPO, TTC23, TTF2, TTYH1, TTYH2, TUBA1A, TUBA1B, TUBA1C, TUBB, TUBB6, TWSG1, TXNDC17, TXNDC5, TXNIP, TYMS, TYROBP, UACA, UAP1L1, UBE2L6, UBE2T, UCP2, UGGT2, UHRF1, UNC93B1, UQCRHL, USP18, UTRN, VAMP5, VAMP8, VANGL1, VASN, VASP, VAT1, VAV1, VAV2, VCAM1, VCAN, VEGFA, VGF, VIM, VKORC1, VPS25, VSIG4, VSIR, VWA1, VWA5A, VWF, VXN, WAS, WASF2, WDR1, WDR5B, WDR62, WDR77, WEE1, WIPF1, WLS, WNT5A, XRCC2, XRCC4, YBX1, YES1, YIF1A, ZBTB42, ZBTB7C, ZBTB9, ZC3HAV1, ZDHHC12, ZDHHC4, ZEB2, ZFHX3, ZFHX4, ZFP36, ZFP36L1, ZFP36L2, ZMYND15, ZNF20, ZNF217, ZNF277, ZNF311, ZNF367, ZNF396, ZNF469, ZNF503, ZNF516, ZNF572, ZNF578, ZNF627, ZNF649, ZNF853, ZNF883, ZNF90, ZP3, ZSWIM4, ZWINT
